Paper: PMC12407488
Source: Rummagene, which extracts columns of genes from supplementary tables. Genes are given as human symbols even where the study used another organism, and not in the table's order.

Column: pone.0329549.s006.xlsx-Sheet1-Symbol
Genes (324): NFKBIA PTPN13 CBX5 ISOC1 CSF2RA MRPL19 HBD EXOSC8 FBXO15 SPON1 VSIG4 PAPSS2 LY96 TPRG1 CDK2AP2 CD93 SULF2 ATXN1 BNIP3 PATL2 ADCY1 SMIM7 S100A6 PEBP1 ZFAND2A SYP TMEM51 TMEM70 MRPL16 DMXL2 RDH10 HOXB2 HMMR CYTH4 ALDOC GCAT NREP COLGALT1 ESYT2 CD163 IRF4 ZNF594 PFN1 BLZF1 LTV1 TRPC4AP CENPU AFAP1L2 SIGLEC16 MAN2B2 SEC11C IL16 CXCL13 EDAR KCTD10 TSPAN2 NUP210 CTSB OXR1 ACVRL1 TMEM97 SOD1 FASLG FNBP4 ACTN1 TIGIT SORT1 HMSD SYK HLA-DQA1 ASCL2 ARAP3 DHCR24 TUBD1 PADI4 PLAAT3 HPGDS OSCAR LMCD1 GAPT TREM1 CSTF3 NBL1 NPHP3 MRPL38 RAB31 PPP1R3E NUSAP1 KLHL3 KLHL42 FAM170B WSB2 VCAN CMTM8 CD300LF THBS1 BLVRA USP54 SLC11A2 PEA15 CCT3 ACOT4 NFIL3 NELL2 PPM1F TMSB4X FCER1A RPL31 RNASEH2B HBEGF CHAF1A C2 SEC61B FLNB CBL CD14 GNS FAM107B TNFRSF1B PTGDR2 SET SLC2A5 ZC2HC1A TNFRSF4 RBBP7 GSDMB G0S2 PRDM8 ZNF683 NME4 NIBAN1 IL33R TIPIN NES C1orf56 CLDND1 HNRNPLL RBPJ CLEC4A SLC2A1 PSMC5 CLEC1A POP4 IFNG ATP6V1B2 RGCC NMB HES6 IFITM3 PNMA3 SALL4 POLR2J MMP12 FAM167A IL3 UQCRC2 UBASH3B ITGA5 EPB41L3 SARS2 KIF21A RABEPK HMGCS1 SRRM2 ERH RFTN1 IRAK3 LYN ARRDC4 PSMD14 FZD2 BTG2 TNS3 NAV2 RAD54L ACTL6A CADM1 FGL2 PNCK DECR1 FAM174B SH2D1A TGFBR3 RHOBTB3 MYOF CASP6 DHRS7 RRM2 OLFML2B ADM NOP58 SRRD RNF114 ASNS EZH2 LAIR2 ARPP19 IFIH1 CSF1R PSMA3 PFKFB3 OLR1 MYBPH ABRACL GTSF1 RNMT DLD SCRN1 PRG2 TRAPPC2L CXCL16 CXCR3 PRF1 SEMA4D CBX1 ZNF395 SP140 METTL22 CCND1 STRAP VMO1 IL13RA1 ARHGAP10 TSLIG3A CEBPB STING1 IL1B NDUFAF7 LMO4 CCDC174 CRIP1 RNF103 AVEN IMMT CCL1 PBDC1 PIGX FCRLA SH2D2A CPNE6 TOR1A ID3 LYZ CD209 TYMP ZC3H15 HPSE HEBP2 RNF167 MDC1 RASGRP1 CBR3 ALDH3A2 ITGB1BP1 GIMAP5 VSTM1 ANKRD37 KLHL28 CPAP DUSP16 NUCKS1 CHD9 FANCI ACTG1 VPS37C ETS2 EOMES SUMO2 LRRFIP1 GSTA4 C2orf68 POLR2H FLI1 INPP5E ADAMDEC1 MYH6 DUT RTCA APOD KRT73 ALPK2 MRPL13 LIMA1 SLC5A8 PHLDB1 CDC7 EWSR1 UBIAD1 KLF6 C1orf52 TAF1B EDEM1 KRT72 INPP4B BRSK1 NPC1 ETF1 RNASET2 PPP1R14B AHI1 OSTC RFC4 ELAPOR1 NMI CCR1 DDIT3 ZNF564 CLDN23 AHNAK CSF2 TRMT112 ETS1 CLEC2D H2AX SEPHS2 TMEM106C MYLIP VMP1 MCOLN2 LY6E FDFT1 SCGB3A1 HNRNPD HBE1

Column: pone.0329549.s007.xlsx-Sheet1-Symbol
Genes (257): HBD PSMD14 EZH2 SIGLEC16 CENPU MCOLN2 GSTA4 FAM107B ARAP3 HEBP2 RFC4 POLR2H SULF2 DHRS7 RGCC CD209 ARRDC4 MYBPH FDFT1 TSPAN2 INPP4B RABEPK ETS2 KLHL3 RAB31 OLR1 TRPC4AP FNBP4 HMMR PSMC5 HPGDS PEA15 BLVRA ACVRL1 SH2D1A NFIL3 LTV1 SALL4 ISOC1 ACOT4 HBEGF SLC2A1 TMEM106C FANCI CD300LF EDEM1 RFTN1 TMEM51 POLR2J DMXL2 LYZ IL13RA1 FAM174B PFN1 TNS3 INPP5E KLHL42 CLEC4A BRSK1 CLDN23 ASCL2 LY6E SOD1 IFITM3 ZNF395 SP140 MDC1 C1orf52 DLD ASNS APOD SLC11A2 UBIAD1 RRM2 IRAK3 CPNE6 FCRLA TNFRSF1B USP54 HMSD TAF1B IL16 ESYT2 TRMT112 ABRACL MYOF C2 RTCA FAM170B LYN ZNF564 VSIG4 ACTN1 TIGIT RNASET2 NPHP3 CMTM8 FASLG PSMA3 OSCAR EXOSC8 AVEN CD163 PTGDR2 CTSB HPSE DHCR24 RNF167 PAPSS2 SRRD FLNB CLDND1 IFNG G0S2 LMO4 PHLDB1 GTSF1 CDC7 ERH CADM1 HMGCS1 CPAP ELAPOR1 PRF1 ADAMDEC1 AFAP1L2 EPB41L3 IL33R ALPK2 HBE1 ADM EDAR CHD9 EWSR1 NPC1 LIMA1 DDIT3 CCL1 RAD54L CBX1 SCRN1 IRF4 LAIR2 RBBP7 DUT SYK NOP58 ACTL6A PTPN13 ETF1 CSF2RA EOMES FZD2 ZC3H15 POP4 NREP RHOBTB3 NUCKS1 C2orf68 UBASH3B HNRNPLL PPM1F CLEC2D SEC61B LY96 MRPL13 LMCD1 AHI1 GAPT CD14 CXCL16 TOR1A CSF2 TYMP BNIP3 MRPL16 TIPIN IFIH1 KCTD10 SMIM7 ZC2HC1A CXCR3 RBPJ HES6 SARS2 KLHL28 FCER1A METTL22 BTG2 SET KIF21A SEPHS2 NFKBIA PPP1R14B NELL2 ZFAND2A S100A6 TPRG1 SORT1 CCT3 NUSAP1 H2AX TNFRSF4 OLFML2B GNS ADCY1 DECR1 VPS37C VSTM1 CRIP1 MRPL19 SH2D2A SEC11C PLAAT3 TMEM97 CCR1 AHNAK SYP ATP6V1B2 ACTG1 CXCL13 STRAP PFKFB3 ATXN1 CBR3 NMB CCDC174 CSF1R TSLIG3A NIBAN1 NBL1 STING1 PPP1R3E SEMA4D NUP210 ALDOC HNRNPD CYTH4 IL3 ITGB1BP1 RDH10 TMSB4X PRDM8 CHAF1A COLGALT1 FGL2 CCND1 CEBPB MYH6 PRG2 DUSP16 SLC2A5 CDK2AP2 TGFBR3 FAM167A CBX5 GCAT

Column: pone.0329549.s009.xlsx-string_interactions_short-node1; pone.0329549.s009.xlsx-string_interactions_short-node2
Genes (141): HNRNPD INPP5E HPGDS CDC7 CCT3 SP140 IFITM3 FANCI MYH6 KLHL42 ITGB1BP1 UBASH3B CXCL13 NOP58 EZH2 ZC3H15 TMEM97 RTCA RFC4 SORT1 TAF1B HMGCS1 CCR1 LYN FGL2 CTSB TNFRSF4 IRF4 OLR1 SALL4 IL13RA1 CSF2RA RRM2 ACTN1 HMMR CYTH4 POP4 ERH CLEC4A SYP ACTL6A SEC61B RBPJ MRPL13 PFKFB3 TYMP SH2D2A DMXL2 IL16 CHAF1A EWSR1 DLD ETS2 PSMD14 RHOBTB3 CSF2 CEBPB DDIT3 EDEM1 LYZ RAD54L TIPIN ETF1 POLR2J G0S2 CPAP SLC2A1 TOR1A LIMA1 CBX5 ATXN1 TMSB4X STING1 SH2D1A FDFT1 CXCR3 FASLG NFKBIA GAPT PSMC5 TIGIT SET PTGDR2 FAM167A SRRD ZNF395 HBE1 FLNB SYK NUCKS1 NPHP3 CSF1R MRPL19 TNFRSF1B POLR2H NUSAP1 MRPL16 IL33R RBBP7 KLHL3 CD14 TSLIG3A PSMA3 H2AX MDC1 NPC1 CD209 SEPHS2 OSCAR EOMES LY6E MYOF SULF2 BNIP3 PRF1 TRMT112 PFN1 IFIH1 RAB31 LY96 STRAP S100A6 MCOLN2 FCER1A HBEGF EPB41L3 NFIL3 VSIG4 SOD1 IRAK3 CXCL16 TGFBR3 ALDOC IL3 IFNG PTPN13 CD163 FZD2 CCND1 SARS2 HES6

Column: pone.0329549.s011.xlsx-lasso参数-Symbol; pone.0329549.s015.xlsx-5gene-SARchemicals-GeneSymbol
Genes (5): LYN IL3 TNFRSF1B RBBP7 RFC4
